Paper: PMC10562630
Source: Rummagene, which extracts columns of genes from supplementary tables. Genes are given as human symbols even where the study used another organism, and not in the table's order.

Column: Table_1.xlsx-Table_S2-AMP_subfamily
Caption: assemblies with >80% BUSCO completeness were selected to model the evolution of AMPs ( **Table S1**)  Click here for additional data file
Genes (16): DEFA1, DEFA5, DEFB103A, DEFB113, DEFB115, DEFB116, DEFB118, DEFB119, DEFB121, DEFB123, DEFB124, DEFB127, DEFB128, DEFB130A, DEFB132, DEFB136

Column: Table_1.xlsx-Table_S5-AMP_ID
Caption: assemblies with >80% BUSCO completeness were selected to model the evolution of AMPs ( **Table S1**)  Click here for additional data file
Genes (22): DEF6, DEFA1, DEFA5, DEFB1, DEFB103A, DEFB112, DEFB113, DEFB114, DEFB115, DEFB116, DEFB118, DEFB119, DEFB121, DEFB123, DEFB124, DEFB125, DEFB126, DEFB127, DEFB128, DEFB130A, DEFB132, DEFB136
